Paper: PMC8136248
Gene lists read by software from the paper's tables and supplementary files (Rummagene). Names were converted to human gene symbols, whatever the organism studied; row order is not kept.

Column: v1.xml-Table_1-Unnamed_0
Genes (10): UGT1A1, UGT1A10, UGT1A3, UGT1A4, UGT1A6, UGT1A7, UGT1A8, UGT1A9, UGT2B15, UGT2B4
